Gene lists read by software from the paper's tables and supplementary files (Rummagene). Names were converted to human gene symbols, whatever the organism studied; row order is not kept.

Genes (29): TFAP2A FOS NR2F2 FOXO3 TEAD4 GRHL1 FOXO4 PBX1 FOXN3 JDP2 MEIS1 GRHL2 PKNOX1 TFAP2E CEBPD TP73 RORB PPARG TFAP2C TFAP2B THRB TP63 NFE2 KLF6 IRF6 TEAD3 TGIF1 TEAD1 NFKB1
Column: mmc2.xlsx-Surface_Ectoderm-gene
Caption: The top enriched motif in the early SE was GRHL2 (Figures 1C and 1D, **Table S1**)  Table S1. List of motifs enriched in single cell multiome cell types, related to Figure 1

Genes (37): RFX3 LEF1 HOXA2 RFX4 ALX3 NFIB PRRX1 NFATC4 FLI1 ZNF148 HEY1 MYC GATA5 JUN HOXB3 LHX2 PAX7 PRRX2 TCF7L2 GATA6 ARNT2 RFX7 POU3F1 HAND2 ETS2 GATA4 ETS1 ERG ATF2 TWIST1 MITF POU2F1 PITX2 NR6A1 ETV1 ELK3 E2F3
Column: mmc2.xlsx-Mesoderm-gene
Caption: The top enriched motif in the early SE was GRHL2 (Figures 1C and 1D, **Table S1**)  Table S1. List of motifs enriched in single cell multiome cell types, related to Figure 1

Genes (1961): OTOR KLHL29 RAB18 CLEC14A TMEM65 ARSF MYO9A MAD2L1 RALB SGSM3 ELOVL7 SLC5A12 RNF149 CDC50B MCIDAS SLC10A2 CHIC1 PREX2 TRIQK ERVW-1 REEP3 CACNG4 ZBTB7A NR1D2 WDFY3 ZNF44 WDR18 ELP3 ATXN7L3B HSPA1B SLC5A1 TALDO1 FLNB ZNF469 TLL1 FIGN CDH7 XAGE2 LAPTM4A NET1 CYSLTR2 NTAN1 IKZF2 MFSD2A EYA1 TMCO4 ATAD2B OR4M2B POU2F1 FZD8 CDH8 ACER3 PTPN1 IFNK ADAMTS17 PIERCE1 ZFYVE26 BCAR3 MARCKSL1 CAPG ZNF704 DAB1 RALGAPA2 UFSP1 SNX13 ACSM1 NID2 SAXO1 CADM2 TTC28 KLF8 HS6ST3 KLF10 BFSP1 DAZAP1 HS6ST1 STIM2 COPS8 SGIP1 MMAA KIF2B GASK1B NDST3 TMEM45B TMEM132D KIAA0319L SUCNR1 RPLP0 ANKRD49 PHLPP1 MTURN SMC5 ARSD ATP11B SUN3 XXYLT1 SYNPR GHITM CD180 BTNL2 ZNF823 PDZRN3 PABPC4L CNNM4 MEAK7 RPS24 BHLHE40 RAB38 STRADA PIGC ARPP21 UQCR10 SPAG4 ENPP1 PTTG2 RTL10 SCNN1B EYS LDLRAD3 SLC4A3 ZNF407 EEA1 TBC1D9 TFAP2B RUNX2 VPS8 ASZ1 C15orf62 DAD1 AKAP12 DNMBP CLMP BACH1 MDGA2 UCHL1 COL11A1 LEP HDIP1 NKAIN2 TAX1BP1 PI4K2B STXBP6 ESRP1 DAW1 CLSTN2 HMGA2 LIMS1 SAP130 FLRT2 ST6GALNAC5 IGFBP3 AGA SH2B2 ITGA8 KLRG2 COL19A1 ADGRF3 TMEM114 SLC25A36 EZR BMPR2 SUPT4H1 IGSF9 THAP5 PRAMEF12 EFCAB14 ZNF518B XPNPEP1 CLIP4 SMIM23 PAG1 STK17A XYLT1 ELOVL6 KLHL27 CDH12 VILL METTL21C WWC1 CCDC150 AUH CDC42EP3 HERC1 GREM2 GAP43 CLVS1 CMTR2 BBX TSPAN7 PPHLN1 MLLT10 CAPZA2 SYNJ2 UBAP2 RNF216 BIRC3 ATP5PF SLC24A3 CREB1 TMTC2 FBXL3 SCHIP1 GPR85 MAPK13 HTR7 SAP30L NLRP12 MAP2 DYRK2 PELI1 POM121L12 ROR2 ZNF398 HRH4 SMIM30 POLR2D FAM90A26 FER SERPIND1 VIPR2 SMAD7 LUZP2 TACR1 PRKX MARCO RBFOX1 PBX3 PPP1R12A POLQ MDH1 HELQ SRBD1 SKA1 TMEM121 ATXN3L SHOX RPL3 MYL10 SLC25A13 FNBP1L SEMA3C FAM120A CAMK2G IGSF3 SP2 ZMYND8 PEDS1-UBE2V1 ATP10A PGS1 ZBTB7B PRLR ARF6 KIF14 MYZAP TMEM64 CABLES1 CA5B NOVA1 NHS RTL8B OXSR1 GJB6 MED10 SLC39A10 DHRS2 KANSL2 CAPS2 FEZ1 SOX4 GLRA2 RETREG1 AZIN1 ST18 TAFA1 TMEM248 CUL5 TGIF1 TMEM87B RECQL5 ZNF277 MYT1L RASGRF1 PRSS2 HK1 PAQR7 FRMD4B CLDN9 THOC2 AMOT ZNF195 UGT8 CS DNAJB8 ASAP2 PCDH18 NUP205 CNTN5 BLID OTX1 IGBP1C LSM4 EIF3J ZNF516 HIVEP2 CSF2RA HOXA2 GABRB1 BASP1 PRICKLE2 SACK1H WDR72 BZW2 GPC4 ELF1 RCAN2 BRD1 KCTD6 AEBP2 KIF16B PLA2G4A SBNO2 PDGFD ZNF33B PAK1 B3GALT2 IZUMO3 TMEM242 NXN DEF8 NMNAT1 SLC16A2 TTC14 DSTN PRSS22 MTMR7 SPRR2F EDN1 SINHCAF ITFG2 HNMT FDFT1 HEBP2 CA10 CPA5 WBP4 SLC25A51 COL18A1 BMP7 SALL3 ABCA4 HAPLN1 CLINT1 EIF3H GAB2 CD5L TMEM252 CD9 RAB35 SH3PXD2A DIAPH3 TSPAN12 CLDN23 MAGI3 SLITRK5 BCL6 SPNS2 NSUN7 EPPK1 KCNE4 CTNNBL1 ZDHHC20 TEAD3 TET3 MRPL53 SLC16A7 CPEB2 MCCC1 RXRA THUMPD3 IL1R1 FOSB EMILIN3 RGS8 CLDN4 PELO TNP1 CTBP2 CGN NDST1 NBPF6 RTKN2 METRNL MCTP1 CSTF2T MAPK8 CDH2 SH2D1A NXPH2 ATP2B1 SFTPD CD101 TACR3 ALDH1L1 CLEC3A ANKRD6 ISL1 TNFRSF11A TMEM18 IL20RA ATP8B4 RREB1 TUSC3 MAX FERMT1 GNPDA2 TRMT9B NYNRIN TBC1D8 RPL34 MAGI1 PGPEP1L RCOR1 ZNF804B PGM2L1 GJA10 ZBTB8B GUCY1A2 FBLN5 SCAMP4 CDC42BPG NADSYN1 AHI1 ADCYAP1 ADGRG1 PRIM2 THBS2 SETBP1 PLGLB2 SH3GL2 KLF12 LRTM2 STK26 DPPA4 STEAP3 PKNOX2 ATP1A1 SLC30A5 GPR65 ACVR1 CLCN3 PRMT7 MTDH PLEKHM3 CD302 ABCF1 PKNOX1 IGF1 DNAH12 ARHGAP29 TSC22D2 DYNC2I1 NENF DENND2A EOMES ZNF774 TRIL CUL2 HACD3 B3GALNT1 HTR1F DLGAP2 PIM3 FAM76B GATA3 PROK2 SAMD3 NCOA1 OLFM4 LMNTD1 BCAS1 FSTL5 DDN ZFAND3 UCK2 PDZD2 PHACTR1 ACSL3 TMEM117 AFF3 C9 ANOS1 EFCAB6 KCNE2 ARRDC3 TLX3 SLC2A13 MBTPS2 MAP3K1 TRAK2 FOXC1 SLC36A4 KIF26A STK3 EFNB2 KCNMB1 CD47 JUP ALK AGO2 TRDN SKAP2 ARL14 PSMG2 OR4K2 LEF1 PRAG1 NEGR1 OTX2 FAM9B CCNH NFIB ZNF648 PLEKHG3 ATP8B1 FGFBP3 ACSF2 PPP1R3F CYP3A7-CYP3A51P GNG2 THSD7A SEMA3D NCKAP5 TAAR1 TIAM2 MTSS2 IL13RA2 PSPC1 PWWP2B WAC RHOJ DR1 PAPSS1 GTF3A DRD2 CTNND1 TAF1B ADGRV1 RPA4 ENPEP TRIM33 NECTIN1 FSTL1 IL2 CPS1 NRIP1 KRT18 ADD1 KLHL5 FAM13A KCNC3 TRIML1 FAT4 AFAP1 SLC1A3 PRRT4 OSCP1 SMAGP GRIA1 IYD TNS3 PCDH17 CHRNA2 HTR2C CATSPERT GALNT5 GMFB MANSC1 ARHGAP8 FILIP1L METTL4 KCNU1 RBBP6 SLC24A2 RAD51C DIP2C GRB10 SOCS2 THRB SMURF2 GCFC2 KCTD3 TMPRSS2 SNX2 SPOCK3 TUBD1 NXT2 FAT2 SLC7A2 PPP1R15B PLCB4 FSIP2 PUS7L CNTNAP2 BANK1 PPARD CCDC182 VPS54 KDM1A VAV2 ATP6V1H RABIF HMGB1 MCEE ARHGEF38 NCOR2 SRGAP3 EMSY RAB3C ECH1 IRX3 UAP1 FANCL SLC2A3 TJP1 SPTLC3 DEPDC1 P2RX2 CRB2 LRRC3B MAP3K2 GGH XKR9 PTBP2 SLC35C1 MGAT3 SH3BGRL2 DST DIRAS2 DENND4C MXRA5 GARNL3 ZNF333 CPA1 NDN GARIN2 LHFPL2 TMEM40 GPM6A TSPAN18 IGDCC3 TAFA2 DGKE LY9 FADS6 STK31 NR4A2 DUSP16 STK35 LIN7A FBXO33 ZEB2 EVL GYPA ZRANB2 CPEB4 ARL4D AOPEP OPHN1 HUNK SLITRK6 H2BC21 ATP12A SLMAP INTS12 MYRFL TRIM2 S100A10 SLC25A37 ZDHHC23 GPR6 XKR4 GSE1 CEP295 CD164 LRP4 OR4N2 UNC13C EPAS1 DICER1 SLC9A4 SARDH F11R ROCK1 TSC22D1 VRK2 MUC16 EFNA1 FBRSL1 IRAG1 SHH SYTL2 POMC GPR157 STON2 MTHFS NLGN1 DIO2 FRK ZER1 SOX14 ADAMTS18 IDH1 RAB25 SYNE2 NOTCH3 AFMID NUDT12 ETV3 MAN1A1 ITPRID1 KDM4C GOLT1A GALNT1 CTSC MBOAT2 RCC1 DNASE1L3 FDX1 SNURF MGAT1 SPINK5 SYT7 XPO1 MEGF10 DPP6 CEMIP2 ITPKC TLK1 EPHA7 ARL4A PPP1R3C KLF5 SAMTOR EHMT1 FSHR CLDN14 KSR1 TPRA1 AOAH GABRA4 ZC3H15 NR2F2 SPRY4 TSPAN14 SLC30A9 ZC3H11B EFS GTF2H2C CDH10 TLE1 KCNG1 SESN3 SVIP KCNN2 VTCN1 PDK1 CRYBG2 NRDE2 KBTBD8 PCDH1 UMPS TNIK HDHD3 SPINT1 ZNF341 MAPK10 WNT5A FGF7 DTWD2 NKPD1 WNT16 MAPK4 FAM110A NMBR CNTF OR5A2 DAO MPHOSPH6 DEFB115 NTNG1 BRINP3 ZWINT POP1 CCDC59 RBBP8 TNS1 ZNF366 AMER2 PPP2R2A ANK3 RCAN3 MAGI2 APEX2 PARVA VPS26C CSNK2A3 PDZRN4 COL27A1 LGI1 CRTC3 ARL5B CALML5 SCAPER UNC13B BMP15 KMT2A KCNA4 TASOR CYP17A1 WNT7B SUPT3H LIMK2 INTS9 WFS1 SH3GLB2 TFAP2C GABRG2 ALDH3B2 TENT5A IMMP2L PPCDC CCSER2 SEC16B GRHL2 TIPIN BIRC6 ASCL2 NXPH1 ARHGAP5 ELF3 RBX1 DHCR7 ANO3 PPP2R2D PTPRB ANKRD9 BMPER MALL FXN FGF20 EDEM3 ZNF420 MRTFB GABBR2 RNF133 ATF7IP IL6ST PRP4K PLPP3 PDGFB ZNF184 TSPAN9 SHCBP1 RASSF10 SPPL2B ALKAL1 RNF144A MTERF2 ASGR2 FMOD PI4KA GABRB3 GHR PLEKHA7 OR5P2 KCNH7 PARP8 PLCD3 PCDH10 UFM1 MAT2B PALLD CHD1 C1QTNF1 KIAA1328 ST8SIA6 TRPC4AP PTPA AIPL1 USP14 NTRK2 KDM6A ACTN4 OR4E2 RBPMS MB21D2 TSPAN2 MSX2 SLC22A15 MTAP NRP2 GFRA1 NPBWR1 NR2E3 RIN2 SLC44A2 SYCP3 PXK CDH18 TLR5 MAP3K8 GNAQ SLTM SFN EN1 CDH19 RPL27A KCTD16 PHF20L1 TRAF3IP2 SV2C YTHDF3 ADRA2A TMED3 SUSD1 COL28A1 SSPN GRPR IL5RA TMEM254 CSN2 SAE1 TPTE BLTP1 PUDP DCC CADM1 GPR158 MEX3B PIP4P2 PXYLP1 NAXD OR4A15 GOLGA6L4 PDE10A CCDC85C CD96 STX2 GNAL ARX ULK4 BUB1B GGA1 AMZ1 VLDLR TYRO3 MED15 FARP2 KIAA1586 SLC38A10 IFNL2 NECTIN3 TRAM1L1 CEP162 KRTAP5-11 C1GALT1 PATZ1 ARHGEF19 PIWIL3 RALYL CREB3L2 WLS MID1 PLK2 OPA1 PCDH7 SLC36A3 UFL1 CHI3L2 LRP5 CFAP45 CPXCR1 NTN1 LHFPL6 TMEM123 ITGB1 AP2A2 PRR20C EPHB2 ZPBP NAA15 ECT2L TAC4 SERPINB12 KHDRBS3 RERGL BTBD9 CTSO ZNF608 MYLIP GRHL1 NFE2L3 DNM1L ARHGAP27 TMEM100 NKX6-1 PARP4 PCDHAC1 COBL NDRG1 ADPGK SUMF1 TBC1D32 HILPDA C1orf21 RERE LYPD6B SCRG1 LIMCH1 GFRA2 TNFSF11 L1TD1 PRR16 JAG1 IPO7 TMEM278 SLC13A2 MBNL2 TP73 PDE1C APLF MUC3A ZNF486 FBXO22 TRABD2B VWA2 NCCRP1 ACTR3 FAT1 CCL2 TMEM130 DOP1B BCR CHD6 MGST3 SOX9 FOXP4 HMGCR RGL2 TBL1XR1 RSL24D1 CES5A LHPP KATNB1 STK17B PKIA FAM53B MYO5B SAV1 MAPKBP1 ZFP36L1 CDKN2B REG3G LRMDA TMEM106B CUX1 GNAO1 OR4K5 MIDEAS LATS1 DAB2 CNDP1 ALG13 GNG5 DSC1 HEY1 TRPC7 PKDCC GADD45B OSGIN2 NHLH2 RPP40 PAPLN RAB6C ARHGEF26 FOXD2 BMF RPF2 LDHB BSN TRPM4 KIF5C RALBP1 PPP4R2 RSAD2 BDH1 LYRM4 ZNRF2 VPS37C CROT WAPL ADCY10 EPM2AIP1 RORA TXN2 MYO3A ID1 DNAJB6 GADD45G IPMK PYGL SIAH1 GRIA2 SEC63 PLEKHG1 KNOP1 VTI1A PDGFRA KAZN NPY UEVLD GGCT DIAPH2 CHL1 ETS1 LRRC1 MOXD1 DRD5 SH3BP4 IER3 STAT1 TMEM47 NCAM2 MACC1 TEX13A OCM2 ACTRT1 GPC6 KCNMB2 PTPRU SPPL3 FBXO15 NABP1 STX16 DMAC1 POLI CCDC6 MSH6 SOCS6 ARID5B CA8 RRP7A GOLIM4 ROBO1 SPOP ZNF808 CEBPB ZBTB14 GALNTL6 ZG16 SATB1 GALNT13 HTN1 AGBL3 HEMK2 TMC5 DIPK1A MZT1 MLLT11 DHFR2 UNK PRDM1 TINAGL1 NHERF1 SLC15A2 PNMT GPR39 LHX1 SAR1B SYNE1 TANK CAST WNT2 SH3KBP1 GTF3C2 RSBN1L PCDH15 TIAM1 NFKBIZ LARGE1 TGDS NACA MIPOL1 SYDE2 RORB CTXN3 RAPH1 UTRN AAK1 MYL12B SLC37A1 ONECUT1 TMEM200A TCTN3 RNF144B SDC1 SLC9A7 RHBDF1 PABPC1 ZFHX3 PDE4D SCML1 TRIT1 SPHKAP MAP3K13 CTTNBP2 ARID3A NIPBL IDH2 DIO3 BTBD3 FAR2 AGPS LRRFIP1 CBLN2 TFAP2A GON7 WNT4 OSBP2 CDS1 USP6 ATP6V0E2 BCL11B MAP3K7 PEX2 CSRNP3 PPP1R37 GRAMD4 ALX3 BACE2 ANKH FBXL7 LRRCC1 NR3C2 POT1 ANO1 BCL11A DRD1 ANTXR2 TFDP2 PLXND1 CHN1 INSC SHQ1 RAB29 TYRP1 ZCCHC4 ST8SIA1 DYM RFXAP RPL12 FGF14 CD55 HIPK4 ZNF703 MIOS SERINC5 NKX2-3 RASSF9 NECTIN4 FRMPD3 TSPAN11 ATG14 TJP2 MFSD1 MTX3 ACOX3 KCNV2 CSMD3 NEO1 DYNC2H1 DAAM1 DHRS3 STON1-GTF2A1L EPB41L4A SLCO4C1 SMARCA2 HMCN1 H1-2 TPM1 AKAP13 SOX5 MDFI ZBTB20 DKK2 TFAP2E TRAF4 BUD13 IGFBP2 BCL2L11 OVOL2 CHRM5 LRRC7 ADH6 DIS3L2 EPCAM LMX1B EHBP1 USP20 CTNNA1 CYB561 TMPRSS15 LCP1 PROM2 UCP3 RASGEF1C FAT3 TNKS2 ANO6 SLC16A11 SPTBN2 EPHB3 GPR78 CTSH PRKCH RAD23B SAT1 EDNRB ZHX1 ZNF777 SIRPA RSPH3 DNAH11 C19orf18 HEBP1 CLPP CHRD MECOM PON2 MEX3C TVP23A DHRS7B PFDN4 P2RY6 MPDZ CDC6 OTOL1 CERCAM PRICKLE1 SERBP1 FRRS1 KRT7 TACSTD2 TMEM265 RAP1GAP ZMYND11 PRL TMEM238L HEXIM2 SLC40A1 DACH1 ADAM9 SOX21 TLE3 DPYD PLB1 STC2 LPP BCLAF1 XCL1 RABGAP1 ADGRL2 KATNBL1 TEAD1 DTNBP1 GSG1 NBEA LRRTM2 KIAA1217 KLRF1 LRBA L3MBTL4 NAGK DCLK2 GYPC INSIG1 SACS GAR1 PTPRF KCNJ15 DKK1 LGALSL COP1 ID4 SPACA9 AUTS2 ABTB2 DCTD IL17A GRM8 SLC12A2 PTPRJ PLBD1 FAM110B IRAK1BP1 CMPK2 CD24 TMBIM1 CHRM1 WNT2B SUCLG1 CHKA ERBB3 XRN1 RAPGEF2 LRRN1 NR5A2 MANBA PPP1R17 PFN2 MPRIP UGT2A3 MRPS30 DERL2 OLIG3 MTMR2 NAP1L5 HSP90AA1 ANLN MAPK11 ACTBL2 ATG4C DDX18 RIN3 PAK6 CRK PSMA6 GATB KLHL35 PPIF SH3BP5 LMOD3 TAFA5 ESM1 VSTM2L SLC19A1 NAA40 EPHA5 SRPK1 SERTAD2 NFYC DYSF LCA5 ZNF718 CDKN2C CHRM3 MACROD1 ARHGAP44 KCNJ3 RIOK2 HAS2 KRTAP19-1 SPIDR SBF2 STK24 BTAF1 ZBBX COXFA4 SACK1B H2BC11 PTPRS FOXA1 MED13L ERRFI1 BIN1 MRPL58 FOXO1 ZNF681 SEL1L CREBL2 NANOS3 PPP2CA LAP3 SLC25A52 SLC45A4 ATP6AP2 TSN DPRX PRELID2 THOC7 CSRP2 SPRY1 CHORDC1 CCDC3 ATP10B WDFY2 ZNF143 TM2D1 PTPRK SPAG16 AKR1E2 SP8 CST7 FLVCR2 CENPC SLC44A3 NR2C2 SYTL3 FGD4 WSB1 TM9SF2 DBX1 FNDC3B SCARA3 PPT1 OR5D14 PAIP1 TENM3 SSTR1 DDI1 CXCL14 TLX1 JAM3 B4GALT1 CHD3 DDI2 TDRP DNAJC15 YTHDC1 HDAC9 CACNA2D3 ATP5MC3 RYBP ADAM28 FBN2 OTOGL ASH2L PSD4 TMEM232 EPHA4 ATP6V1G3 STXBP5L PKN2 CPNE3 P2RY2 B4GALT6 GYG2 MYH14 HS6ST2 SPINK2 PID1 CIB4 NT5C1B-RDH14 RUNX1 NFATC4 FOXK1 OSBPL3 LRP1B GAPVD1 TFRC MESD MDFIC PHKA1 TYW1 IL1RAPL1 KLHL4 ZNF76 YTHDC2 RNGTT ACMSD ARK2N TAFA3 IQUB SRSF9 CSNK1A1 STT3B EPN3 DUSP6 NEDD9 RUNX1T1 H2BC17 SDK1 SCP2 NCK2 FOXP2 DAG1 CTNNB1 BBOX1 CWH43 TMPRSS12 DAZL ELOVL3 SLC35D4 SEMA6A NBAS POPDC3 TFPI CDKL3 STX8 KRT80 BNIP3L PLRG1 RARS1 TMEM164 AATF PIK3C2G RAD51AP2 NXPH4 TPST2 TMEM39B FCRLB POU3F1 SOX6 MC5R VGLL1 ALPK2 TMEM174 CNTN6 KCNK5 GLRA3 NOP56 TPCN1 GBX2 CCBE1 GPR149 COX10 KCNQ5 KATNAL2 DLG2 ARID1B SALL1 GNE BCL2 CNTNAP4 MMRN1 GBP3 KCTD1 CLEC2D PLOD2 ZNF888 GRIFIN POU6F2 WRN NTMT1 FHIT HGF MSR1 SLC38A1 HDAC8 PLPPR4 GC PROSER2 ZC3H12C NEDD1 RFK NPSR1 AQP8 ACVR2A TMEM200C B3GNT2 RAB20 UNC5D MBL2 SHOX2 DSP CA5A DNAH5 PERM1 DNAJA2 ZNF311 FREM2 PIWIL4 PLEKHA5 ARHGEF10 KDM6B FAAP24 NAALADL2 OR1A2 LRRTM3 TMEM79 ADGRA3 TGFBR2 BLCAP NEBL PRSS8 HS3ST1 RRP15 WDR82 ERP27 RIPK4 GAS7 RND3 ZEB1 SEMA5A TMEM54 TCF7L2 TPRG1 ANXA9 RBBP7 GRIP1 GRAMD2B SELPLG SCYL3 C14orf132 OTUD7B RIPPLY2 COL25A1 MUC6 GSTCD MGMT KDM2B STAB2 OSBPL8 RMDN2 HTR1A SLC11A2 ENTREP2 DYNLRB2 SLC4A8 RAB15 WWTR1 ADRB1 CCDC81 ICOS KIFC3 GRK2 PATJ C2orf42 DLG3 CSRNP1 YWHAQ ZNF35 KLRK1 NEFH TBX3 PAK5 ERI1 SHISA9 CLDN22 HMG20A SLC19A2 FGFR2 HSPB8 IL36RN HSFX4 CYP1B1 BNC2 TRPM3 SOX11 LBR PLPP4 S1PR1 PDE3A CDH1 TTK RNF217 CITED2 PLCH1 CAPS TPK1 TGOLN2 POU5F2 RPL10L H1-7 EDIL3 PAX1 PGAP2 DHX36 ARHGAP26 SIM1 TMEM256 DRGX GCA PTGES3 FOXP1 CDC5L IFNB1 SLC28A3 IFNG CYB5R2 MBD2 MDH2 SSBP2 TMPRSS13 GYS2 GLRX3 NETO1 STRN3 EDAR RAI14 ETFA PGAP1 ASTN1 OR52M1 SORCS1 QRSL1 PRKD1 CYP51A1 HEXD PARP11 MAP3K5 SOS1 PTCH1 SNTN HSDL1 MAFB PPP3CA STOX2 SGK1 OXGR1 CHST9 VPS33B FASN PLBD2 SP3 ESYT2 ACVR1C KIF27 DCN FAM133A TAC3 NDFIP2 CBR4 PRTFDC1 NR2F1 PLN PABIR1 RASEF C6orf58 CALM1 PGM3 AFDN WSB2 ENPP7 SNCAIP UBAC2 UBE2E3 SEC61B USP13 LCORL TSPAN1 LMO7 DUSP7 DACT2 PAX6 NAV2 GPR155 KIF23 SRSF1 AVL9 PITX2 CPB2 LIPT2 FOXQ1 STARD13 VDAC1 MPP7 APBB1IP SNTB1 SLC25A42 PWWP2A APP ZNF692 HS2ST1 GDPD4 SPTSSB TRIB3 ACTL7B GLI3 TNRC18 GPR82 ERCC6 NGEF MARK2 HS3ST5 ASTN2 CWC27 SLC25A17 SLIT2 COLGALT2 RPIA IL1A SPIN1 MBP CDH9 DEPTOR SEMA3F EDEM1 SPDYE5 KRT39 MYL12A ARHGAP31 LRRK1 TEX44 FAM86B2 KLF6 CTIF ZFAT CDC42 C21orf91 MYL9 COMMD8 RIT2 PROX2 PBX1 IER2 SLC38A6 RFX7 OSBPL1A EPB41L5 AFAP1L2 IRS4 SLC6A13 WWC3 IRX5 CLNK PANK1 SASH1 ABCE1 USP25 TXNRD2 CACNA2D1 NUP35 ADARB2 ITGA1 LRCH1 CIBAR2 FGF12 TTLL7 BPNT2 SEMA4C LDHD SLC35B3 CXorf66 HACE1 CPA6 IGFBP6 FAM3D CDH5 ID2 NDUFV2 MATN2 CASTOR1 IGSF5 GBGT1 KRR1 PAPOLA PCDH9 NRXN1 CASR PPP1R3B SPPL2A TANC1 PDSS1 AFG1L ALDH1L2 E2F8 C10orf90 PKHD1 NMT1 LPCAT1
Column: mmc3.xlsx-GRHL2_binding_sites-RBBP8NL
Caption: (Figure 1F). By RNA-seq, the expression of thousands of transcripts was altered (Figure S1H, **Table S2**)  Table S2. Differentially expressed genes and binding sites analyzed in this study, related to Figure 1

Genes (811): NXPH2 TPM4 ZNF844 PRCP NBR1 KIF21A ZNF675 RFK ID1 UBE2H SPOP KRT8 MTHFD1L NIPA2 KCTD7 PARP1 KCNRG SLC25A42 SCAF8 MRTFA PIK3AP1 FHOD3 DDX59 ZNG1F SEMA3F CCNYL1 DIAPH3 RHEB GAL3ST3 KLHL31 PHTF2 ST20-MTHFS CRB1 EFNA5 ILRUN EMP3 NBPF1 SUCLG1 TTYH3 DESI2 ID3 MTHFS STK10 METTL15 FUBP1 DCDC2 GHRH NMNAT2 CALM2 GSE1 C11orf24 LRATD2 FCMR GOLGA8T PAQR8 MCHR1 CDH2 GALM SOX13 SYT2 PABPC4 BBC3 GNG4 TLR2 PRDM5 PLEKHG4B TMEM268 CNTNAP3B NR2F2 NUDT12 NUAK2 DOCK1 DDX17 RAMP3 MOSPD1 GCN1 MC4R PRTG KLHL11 CHD7 AP2A2 USP17L23 GPI TMEM107 CECR2 THBS4 HSPB1 MKX KIF17 ENTPD4 SH2B2 SLC38A9 PPP1R15B ZNF428 ORM1 SPN SLC2A10 CA8 TAF11L10 ZNF875 FIS1 PDE4DIP TRIM71 RANBP2 TRMT2A RPUSD3 ISX OSR1 FOS ADD1 OTUB1 BUB3 ARRDC3 ZNF564 WTAP PRKAB2 BAG3 PLEKHG5 LGR6 SPRYD4 PHACTR1 SLC29A2 LARP1B SLC38A2 NOC3L DNAJC15 ZC3H12C BANF1 DNMBP ZNF497 CHRM2 PNRC1 RPH3AL INF2 PLCZ1 GOLIM4 CUL5 EFCAB5 LUC7L3 PRR14 INO80 DUSP10 CXCL16 REXO1 ICE1 HS3ST2 RYR1 SLC25A36 PIK3R1 FNDC3B NACC1 CISD2 BCAS4 AIP TBX2 MDFI DLL1 HACD2 ZNF641 CERS6 EEIG1 CTDSPL HERC5 TMCC3 COXFA4L2 ZNF414 ZNF703 LSAMP ZNF335 PIWIL4 GARIN4 ENC1 ALDH7A1 NCKAP5L ANKRD36B ARSD IQSEC3 SLC2A3 SNX5 GCA RPE65 TNK2 RMND5A TAC4 CCNL1 RPS16 PLS3 ANKRD36C TLR5 FNDC5 TNRC6B XKR7 SLC13A4 RPRD2 MANEA EID2 KIF22 HGH1 USP17L3 ARIH2 ZNF638 OSBPL2 KCNC3 LRRC8D ZNF329 ZNF12 ACADSB EEPD1 NSG2 API5 YES1 TAF11L3 SPIN1 MAP2K1 DEFB115 AGAP3 HNRNPUL2 ZNF77 SCGN GRM5 NPIPB5 ARL4D DNAL1 TCAIM LETMD1 GALNT17 GOSR1 N4BP3 NUAK1 TMEM132C TMEM242 DUSP21 HMCN1 ACTN2 ADAMTSL4 MED11 TRIL REV1 TPO SLITRK1 CLSTN1 PSMD14 SLC8A1 SLC39A10 MED16 C19orf53 CDH4 PIK3C3 PREX1 FOXN3 GSG1L ZNF593 CNMD ZFP14 AMOT RPS10-NUDT3 ACTA1 NECAB2 ARK2N HS6ST3 CAT DPP10 KIF16B CFAP206 ZNF730 SRL CYP2A6 CD55 GPR37L1 DYNC2I1 MYOZ1 PRKD1 NECAP2 HHIPL2 NCK1 F11R PARD6G SGMS1 PKD1L1 MMEL1 TMEM222 TMEM68 IDH2 MEMO1 CCDC90B APLN SIRPG ABCB8 SH2B3 IL9R CA2 SPACDR DSP ARL17A CLK4 TIMM22 SLC2A1 USP28 ATP2A2 FGD4 EXO1 TAF11L8 AADAT DEFA5 GAS1 LRIG2 SERTAD4 SMYD2 FRG1 MBNL1 DHRSX ZCCHC13 TENM2 GRHL2 PKP2 FLVCR1 DEPDC1B LINGO1 INSR PMS2 SMARCA1 UBXN10 KLHDC4 LYZL1 HYDIN KDM2B ZRANB1 TNP1 UBE2T PLEKHA2 TUBB8 BRWD1 CD180 CRABP2 SPATA17 ROPN1L CPLX2 SPHK1 CRLF3 CHAC1 FHL3 ZFP3 KCMF1 EIF4G2 IP6K1 JMJD4 GPRIN2 ST6GALNAC4 ENY2 FASTKD3 AAMDC LSM14A MYL11 SKAP2 SORBS1 NRTN SLC26A2 UBAC2 EHMT1 AKAP13 ELOVL7 PDPR OR2Z1 OXSR1 GUSB LMLN ZNF565 ANLN CWH43 PPARGC1A CDC20 DTNBP1 PLEKHG3 RPLP0 KCNC4 SERPIND1 NXPH4 CASP9 AKAP1 TMEM18 BNIP2 SHB SLC35F6 FAM76A ERI1 TFAP2A SPDYE16 RNASEH2C ESRRG GTPBP6 MCM6 CHRNA7 MEIS3 ATP9A TOMM20 GNAT3 BCL7C PANK3 CENPV TEX13C EFCC1 OCA2 SSBP3 BATF3 PTBP2 SPAG6 SGO1 MEIS2 RFC1 POFUT3 PDE4B ATP8B1 TJP1 CFDP1 SLC35B3 CSF2RA SLC71A2 UBE2E2 PTCH1 LAMB1 RBM47 MCM9 TRIM37 TRUB2 HABP2 CBR4 FMN2 HTR1E LSM1 USP1 HTR1B KLHL25 GDF11 SLX1A VTCN1 FAM135B NOCT PEG10 GPT2 KMT2C KLHL13 REEP3 UFM1 RSRP1 SEMA5A WDR45B C10orf105 PCSK5 GAS2L1 RAPGEF2 TUBD1 ARHGAP21 FAM86B2 APBB1IP PIGO SFXN2 ANXA3 H3-5 SLC36A1 KEAP1 IRF2BP2 SPSB1 NUP98 SBNO1 DIMT1 TMEM106B FREM2 GNAZ DAPK3 EDARADD TBL1X LRMDA KDM1A PFKP CNOT12 PPP1R3F UIMC1 RAB4B AP2B1 OBP2B TEX2 SPOPL EID2B SARS2 HHAT ATOSA TLK2 TPM1 ZNF692 ZFP90 METRN ZNF140 PRKCZ ANKAR GPX1 PRSS38 BMERB1 EYS SLC2A14 SPOCK2 ZNF91 GNB1 TENM4 RAB15 ATP5PF MORC3 DRC8 SERTAD3 UNC13A STK11IP SOS1 CDK6 ST3GAL2 CHCHD10 SLC25A38 KCNE2 NID1 EMILIN3 TSHZ3 ZHX1 SMAD6 SYTL1 PARP11 SLC45A3 GULP1 RRAS2 RPL22 PPP1R12C FDX1 CHAMP1 C21orf91 IL23R SPIRE1 CTSO PIM1 S100A6 DNMT3B ZBTB33 SLC39A14 PLXND1 RABL2A UCP3 NFE2 NEGR1 CKAP5 MANBA TAF11L5 TOR2A RSBN1L CENPS LMOD1 LHFPL7 TMEM106A TMTC2 SIPA1L2 PROM1 NUPR2 ADIPOQ RAB35 SCAF4 DHX8 MAPKAP1 SMIM24 ANKRD9 NEDD4L ZNF765 ARHGEF10L ZNF236 PAPOLB UTRN EYA1 METTL24 PYCR2 MEOX1 BECN2 DLEC1 FCGR2A ADAMTS3 NRP1 LAPTM4A GSTA4 TCF21 FZD4 EML2 SLC5A10 FGFBP3 ZFP36L2 SLC30A10 PTGIS CSF3R RAPGEF1 ADAM17 ETFRF1 TFAM PUM2 H1-0 LGR4 BAZ2A HOXB1 GALC FAM220A COX7A1 LRRK1 SCAND1 BCAR1 CFAP54 CAPN13 PDE4D KIF26B MS4A2 BICD1 XYLT1 BBX YARS2 SULT1A4 SMARCB1 USP30 NEUROG2 WDSUB1 PAX6 RAD23B BRAF PIK3CB DIDO1 GSR TBC1D17 PARD6B TPTE MORC4 PARN GAB1 RBBP5 UBXN7 ARID4B AZIN1 TSSK1B TRAPPC4 CST7 CDH12 GLRA1 HECA SLN FGFR1 YTHDF2 PKIB IFT88 SVIL PIWIL1 PXDC1 SYNPO2 SLC15A2 FXYD2 ARID3A WSCD2 LARP6 GDAP1L1 TGIF1 ANKS1A ABHD11 NSUN5 FUT4 GLIS2 EPB41 FAAP20 TMEM121 CELF4 MAP4 RHBDF1 LUZP1 NDUFV3 PERP TLE4 DMRT3 KLHL26 SIRAL1 SOX2 MRPS27 SERPINF1 TRAPPC9 FBXW11 PLK3 FRG2C PSME2 SLA2 CDKN3 TAF11L9 ATL3 HDAC4 STAT3 OR1M1 ZNF526 PBX1 PLXNA2 ACSS3 DISP1 A2M ZNF337 ZNF331 TMPRSS9 AGFG2 FSCN2 TANC1 ACTR1B RGS9 NSD1 TRIM56 DPH6 BPNT2 MLLT10 TAF11L7 DNMT3A NUDT5 NTMT1 SASH1 CATSPERG RHOH KDM4B CYLC2 ELF3 SGCG MYO18B FAM20A ALPK3 MFAP2 FAM20B CLEC16A UNCX ATP6V1G3 CCDC88C NREP CBX4 POC1A RDX SLBP DAG1 IREB2 ZNF639 ETAA1 CAPZA3 COL2A1 DHTKD1 CLINT1 ZNF563 HAPLN1 FAM86B1 ZNFX1 HPDL FAM133A CDK5RAP3 GSS TEKT5 OR4D9 BAMBI COX4I2 ACAD9 ITPKB UACA BSG LRRN1 CSTF3 ELOVL6 GCC2 KCNJ2 CIDEA SULT1A3 VAV2 HNRNPH1 TLE1 HOXA1 GLUD1 GATAD2A DENND2A AFAP1 VSTM5 SNRNP70 BCL6 CRYAA USP44 SUCO NSD3 CAMK4 IER5 ADPGK LMOD3 OR4F5 RAB3IP MIB1 FBXL14 PACC1 HNRNPA1L2 CHIC2 C1QTNF9B ARHGAP42 DUSP4 ACTA2 KCTD1 SLC35E2B LIN28A SERINC2 CTDP1 PCDHAC2 HEY2 DHRS7B WDR5 ZC3H11B HLX PHRF1 TPD52L2 UXS1 SOX5 THUMPD2
Column: mmc3.xlsx-AP2A_binding_sites_GRHL2_KO-LRRC32

Genes (489): OLFML3 AIF1 CTCFL ELAVL2 TMEM151B ECSCR P2RY1 KCND2 NETO1 BATF2 CLDN1 KDR KIAA0408 VEPH1 DMBX1 GABRB3 SULT1C2 RASL11B DCDC2 RIMKLA KLHL4 ITPRID1 CACNA2D3 CCDC141 ACTA1 LRRN3 CD109 TCL1B CLC PDLIM1 PODXL ZFHX2 CD52 CMKLR1 FGF19 TBX18 RASGRF2 FAM124B SNAI2 ZIC3 ACTL6B EGR3 KLF9 ARHGEF15 PARD6A COL1A1 PTPRH GRPR PCSK2 PDZD4 RDH8 APOBEC3A_B CCDC92B SEPHS1 RASAL3 LACTB CDK6 CPNE9 KNDC1 CCDC33 CXCL12 MGARP HPGD HS3ST5 FOXD3 CCBE1 MYH2 GALNT9 SNCAIP PROCR GRIP2 GJA5 HS3ST1 UGP2 A2ML1 APELA CXCL5 PSMB8 SPR KCNJ2 FZD7 COL4A4 SORCS3 RAMP2 JADE2 SLIT2 WSCD1 RIPOR3 ST6GAL2 PLAAT5 GRIN2A GPR50 FAM124A IL6R CAVIN1 SCGB3A2 HRK TFPI2 NEFL FGF9 CPEB1 POU5F1 TSHZ3 TUBB2A GOLT1A SERPINB9 HPCAL4 CDH13 DOCK2 RBMS3 SNCG KITLG CR2 DGKK SMIM10 LOXL4 MYO3A DLL3 DES STMN3 DHRS3 LIX1L LGALS14 MYB TMT1B HTR3A TRPC6 BAG2 MAGEA4 GJC3 CAPN11 CA12 MAOB MAPK11 ADAMTSL1 PHC1 TMEM229B NPAS3 NANOG AQP5 NRK CARD11 LYSMD2 VAV1 SPATS2L BBS9 SSTR3 ITGAX SORBS2 FOS PRKCA ATP6V0A4 CFAP95 DYSF APOBEC3C VSTM1 ZNF488 TEC TMEM190 DPP4 HSPA4L MAGEB17 FOXL2NB PPARGC1A KCNJ8 HDAC9 TMEM132D SCG3 NPTX1 CEBPZ ADGRF4 PIM2 GAP43 LRRC2 CLDN19 DAZL BCL11A B3GALT5 LTB CXCL3 CEACAM1 IFITM2 TRIM4 COBL TRIM22 PLCB2 MT1X GRIA4 TMEM130 IGFBP3 CKMT1B KIAA0040 EBI3 PKD1L2 UBASH3B PTPRB PYCARD APOA1 CAV1 SOX14 KCNQ5 KCTD8 SPATA31C2 SSTR1 CLCNKA PLA2G3 APOBEC3G USP44 PTPN6 APLN GLS2 TMSB4X CNMD MME MTCL3 SPINK1 P3H2 CST1 FOXJ1 PCSK1 LIPA SCNN1G FXYD5 CAPN6 ZCCHC12 RNF128 PEX5L TRDN TNFRSF8 SOHLH2 TGFB1I1 EMP3 COL12A1 CALHM1 ST8SIA3 RAB20 CNIH3 DPPA4 ATP1A3 SPP1 ADAMTSL4 HCN1 ADGRL4 VLDLR IQGAP2 ANK1 SH3GL2 FAM110C COL14A1 LOXHD1 ABCG1 SEMG1 PABPC1L2A HES1 SPRY3 BOLA2-SMG1P6 OGDHL FOXL2 ARHGAP9 FGD5 TRIML2 ACSS1 TUBB3 P2RX3 TMEM132B ACAN PLPPR5 VCAN COL6A3 AGAP2 DLGAP2 CYP2A13 MCOLN3 GAL MPP1 APOBEC3D ARSJ SELE ISLR2 LGI4 SERPINB4 CHODL CABLES1 GRID2 TMC1 LEFTY1 NPTXR SLFN12 HMOX1 PTAFR L1TD1 GYG1 RASGRP2 VWC2 PPIC TCERG1L CXCL6 ADCY2 CHGB VASH2 KCNF1 PCDH10 NFASC SIX2 OSBPL10 ATP8A2 MMP9 ITM2A FEZF2 FXYD7 TIE1 DYNAP CEBPZOS NIBAN1 NANOGP8 SFRP5 KCNH6 IGSF5 KLK6 IL20RB MAT1A SERPINE1 HTR7 ABLIM2 CYP2B6 TUNAR DUSP5 VGF ADAMTS16 GDAP1L1 FLI1 FABP3 CYP11A1 GFAP SYNPO2 GABRA5 TMEM158 ZIC1 ZNF398 CRIPTO COL4A3 CCL26 LHFPL6 CALCRL CD79B EGR1 ZC3HAV1 TMEM64 POU5F1B HERC6 MAP1LC3C CXCL1 ADRA2A HCN4 LAMA4 DCLK1 RBP1 RIPOR2 PDE6G THY1 KCNA1 TEX13B TMEM145 SVOP TBX15 WDR72 DGKB AVPR1A NRP1 ZMAT4 TM4SF18 LMO7 NEFH ANO1 SYNM MUC4 RUNX2 MYC COL8A2 SLFN11 LEFTY2 NAT1 TEX264 PLD1 GPR176 CHST4 HTR1D PMAIP1 AK5 PEAR1 IL34 LONRF2 BFSP1 FOSL1 BRINP1 GCNT2 HSD11B2 PTH2R EMX1 CX3CL1 GABBR2 GLI1 DOK3 PRMT8 BCAN FAM107A PLAAT3 CAPG CYTL1 LUZP2 ROBO2 ONECUT1 HCLS1 SLC43A1 PDE4B NMU PPP1R16B SLC24A2 LAMC3 GLB1L3 PDCD1 APOBEC3F SYT12 FLT1 EGR2 DPP6 EXOC3L2 NPY5R PDGFB GABRP ERVH48-1 TMEM132E PSMB9 APOBEC3B PHLDA1 SERTM2 SYP RND3 HES3 TRIM14 CALCR MMP24 CRIPTO3 ADAMTS8 NELL1 MYCT1 RAB17 NDUFAF7 STAC2 NMRK2 TRIM47 CA3 ZDHHC22 NLGN4X SLC32A1 DEPP1 KCNS1 ITPR2 NFIB DNAH5 KBTBD8 PHF24 ACSL6 PIPOX GALNT6 TRIB1 C13orf42 ADORA1 ADCY8 OPCML GRM4 CHRND NLGN1 KLKB1 ENPP1 PAPLN GARIN1B CSMD1 PLAT TTC9 POU3F4 UNC80 ADCY5 RUNX1T1 CYP2S1 SYT6 BHLHE41 NLRC5 ITGAM
Column: mmc3.xlsx-GRHL2_overexpression_DOWN-gene

Genes (486): DLX3 GNRHR BOC LIX1 ZDHHC18 SDK2 STON2 DKK1 CHRNA3 HAS2 FRAT1 PTGER3 ADPRH GFRA2 SEMA6D TACSTD2 DUSP8 CD47 NBL1 PKP3 DUSP10 SPAM1 ELF5 PRRT4 TP63 GUCY1A1 CCDC92 SCIN GUCY1B1 RAX CGB7 BARX1 MYZAP MPIG6B SCD5 RORB RBBP8NL CROT ARAP2 PYGO1 ARHGEF19 KRT80 NOG SETD1B FZD8 EMX2 ERBB3 MECOM CEMIP2 SPMIP5 GPRASP1 LMNTD2 ADAT3 FSTL1 HAPLN1 KCNK12 RGCC FBLN7 COL27A1 TANC2 GABRB2 RELN TRIM17 ERN1 DIPK1C KLF5 LRP10 EPHB3 ATP10D KLK11 MXRA5 LYPD2 CDH24 CALB2 RAI1 PAX7 FOXG1 FAM167A WNT4 KLHL31 TIMP2 RANBP3L PROS1 PAMR1 OVOL2 IGSF1 BLACAT1 NRN1L DMRT3 MYO5B DAAM1 SOSTDC1 TDRD6 LRRN2 ASXL1 MICALL2 DLX5 PRSS22 LRRC3 SYNGR1 CYP27C1 RHBDF1 ALPK1 DLX6 FAM89A ADAMTS9 KCNH1 RAI2 PRKCH MORC4 PWWP2B SLC4A10 ADAM28 PAX6 GPR85 H2BC21 MAPK15 SLITRK4 MAB21L2 EYA1 PLIN5 GASK1A SELENOP S100A14 CNTN3 TMEM235 CFAP43 MRC2 EFHD1 ATP8B1 CHRNB4 BCL11B CACNA1I ALDH3B2 MPZL3 MEIS2 HPSE2 WNT6 EFNA1 KIF12 C1QTNF6 NXPH3 TMC6 STYK1 COCH ARHGEF38 AFAP1L2 SLC22A31 ATP13A4 MAPRE3 ANKRD22 CIMAP1B UPK3B PFKFB4 BMP2 PRICKLE4 P2RX2 ZNF433 NEUROG2 CADM1 CDKN2D VPS37B P2RY6 TJP3 CCKBR ACP3 VSX1 PCDH9 SCUBE3 GATA3 SMTNL2 COXFA4L2 SLC16A12 FAM110A KRTAP5-1 EPHA7 FBLN5 TFPI CFAP91 PAX3 FZD1 CIMIP2B CCR1 SAMD14 FGF17 FRMPD3 PERM1 ABCC4 ZNF467 SLC16A14 PTGS2 APOL6 ZNF704 MUC6 CPXM2 KLHL35 CYP1A1 HLA-DRB5 NXPH4 JUND CFAP44 IRS4 NOXA1 SLC36A2 PPARG RIMBP2 ABCC6 PLA2G4F LRRC10B ASTL TLR5 GRHL1 SYT7 GATA2 OTOGL SST EVPL MICOS10-NBL1 SP6 VSX2 ST8SIA6 DACH1 ABCA4 NR4A3 SCUBE1 CDH7 GREB1L RSPO3 LGALS3 MPZL2 STAP2 ANO2 TCAF2 PPP2R5B HIP1R MBNL2 SIX3 WNT7B IKZF2 CNGB1 ERP27 GRHL2 CYP7B1 RIN2 GAD1 PLEKHG1 TOM1L2 FEZF1 KLK12 FBN2 IGF2 CGN CDH23 PLXNA2 GSN SLC14A2 GBP4 SQOR MYO3B IGFN1 PLEKHH3 HMCN2 HOXC13 LRRTM1 GPR87 MSX2 TSPO PLEKHN1 TBC1D9 MICALL1 SPNS2 DYNC1I1 RASGEF1B VGLL1 SACK1B GREM1 HES7 ABCA5 IQANK1 MEGF9 TLL1 PALM2AKAP2 ENC1 ZNF789 DIO3 JCAD APOLD1 ZFHX3 PRR15L EFCC1 SGCG GDPD3 PSD4 PCDH17 TPBG TNC SCN7A HES2 HS6ST3 GRIK3 VGLL2 CBX8 RTL1 MATCAP2 TRIM29 MAFB S1PR3 CARD14 ST8SIA4 MMRN2 PITX2 HYAL4 GPR137C ITIH5 FREM2 MEIS1 ERV3-1 UPK2 ZBTB16 ARHGAP10 ANKRD35 TIPARP LPAR5 ASCL2 TGFB3 IL17RD PCBP4 S100A16 SPINK2 CNTN4 KRT19 RTN4RL1 GCNT4 MOK LMX1A AMZ1 SP8 TIFA DOCK9 CLDN4 ZNF750 SLITRK6 CES1 ABCG2 CYP39A1 SLC6A4 TBX1 SP7 C1QTNF1 EFNB1 RSPO1 TTLL7 AMER2 TNFRSF19 PHLDB3 NCCRP1 PRTG SEZ6L IL17RE DNAAF11 SLC39A8 CRISP3 CD247 PNPLA7 SLC30A4 IER5L ATP2C2 TMEM40 ZP1 ZIC2 PRSS23 LURAP1 ZFHX4 PVRIG DLK1 VPS37D HHAT TFAP2A THRB SLC6A11 TMPRSS13 TMCO4 TRIM38 SEMA3E AHNAK OXGR1 LHX2 FBRS WLS FOXF1 GPR78 KATNAL2 ADAMTS6 SERTAD2 INS-IGF2 EPAS1 ARSI CYP26C1 CEBPA MAL TFAP2B PLCXD3 PLA2G4A LMO3 DYNLT2 SPACDR LTBR EPN3 FGF8 SPMIP8 WNT5A C1orf198 TMEM79 TFAP2C ERBB4 CHL1 SSBP4 TMPRSS4 OTX1 FOXC1 PDZRN4 NPY2R CHRNG VWA2 EPSTI1 SLC29A4 CCDC152 NRG1 CLEC7A COL4A6 TGM1 BMP5 CDH11 TRPM8 GRHL3 SLC39A2 MAP1A ZNF503 CAMK2A KIF19 MFSD6 SLC40A1 CNTN1 CPEB2 BAHCC1 FLRT2 SFN CSAD TMEM154 MRC1 SLC9A3 PROB1 CDH6 POU2F3 TRIL MUC15 RASGEF1C NR2F2 ALDH1A2 KCNJ13 CGA C8orf34 TBX3 SPTLC3 TLCD2 RGS7BP CYB561 SORCS2 LPAR1 DLX4 EYA2 MTSS2 MROH8 IQCE AHDC1 LYST NECTIN4 SGPP2 REM2 FAM110B FYB2 TMEM54 CDC42BPG TRPV3 SMAD9 BNIPL
Column: mmc3.xlsx-GRHL2_overexpression_UP-gene

Genes (150): TYSND1 ABCA4 COMP CLK3 RFXANK MTUS1 TRIP10 PLEKHM2 DNAJC16 DENND1C YES1 PSD RUNX1T1 BAG4 SPATA33 PPP6C BAG2 TANC2 ERCC6L2 KLHDC2 RAB11FIP1 ADORA1 SMAD7 RPS26 TRAPPC9 IKZF4 AIFM2 PDGFRL GATAD2A CENPP BRF2 ERBB3 ARID3B GOSR2 LTBP4 IRF6 RAD54B SLC25A23 SYK ARNT2 KLF11 TLK2 RPL41 PHYHIPL TLN2 CEMIP FBXW7 DYM ZNF451 CASP9 FILIP1L ARHGAP29 CAST TRMO DDI2 MRC2 GOLGA1 ENOSF1 TACC1 TNFSF9 WDR38 C1orf74 CTIF BORCS8 RPS27L AGO2 GATA3 FARP2 OLFML2A ZNF283 ESYT1 YWHAQ ANKFN1 SRRM1 ZNF346 BDH1 NFKB2 DST MYL6B NPPB RPL35 SUOX CRB3 CLUL1 NTS SLC68A1 MTMR7 APH1B FGFR1 MYL6 RAB5B CRTC1 ZC3H10 TYMS IL16 GPR108 SAR1A RAB23 CMSS1 NR6A1 STAR RAD51B TRIM8 CUEDC2 LETM2 NOG SUFU ADGRA2 SLC2A9 ACTR1A FBXL15 IPPK WNT9B CD63 CA12 LSM1 C3 HDLBP ASH2L DRD5 SLC7A2 PLOD1 ETF1 DDHD2 TDRD7 TRPM6 MTHFR ARPC5L SHROOM3 NSD1 PLPP5 KIAA1586 EIF4EBP1 SPTBN4 SEMA7A PA2G4 PRIM2 AHNAK2 CLCN6 BEND6 TAF1B GRHL1 SCAI CLIC4 CHMP1A UBL7 TBC1D23 TRAF3IP3 DLG1 PSMB7
Column: mmc7.csv--Gene_Symbol
Caption: 165 unique genes in 55 genomic regions (Figures 4A and 4B, Tables S5 and **S6**)  Table S6. Coordinates of genetic variants and their connected, expressed genes identified by the pipeline, related to Figure 4

Paper: PMC9950457
